Paper: PMC11889999
Source: Rummagene, which extracts columns of genes from supplementary tables. Genes are given as human symbols even where the study used another organism, and not in the table's order.

Column: jir-18-3093.nxml-Table_2-Protein_Symbol
Genes (23): OSM TNFSF10 CCL7 CCL4 CCL20 HGF CD40 NTF3 IL17C CDCP1 CCL3 CXCL9 TGFB1 CD274 KITLG CCL23 TNFSF11 IL17A DNER LIF IL4 IL6 TNFSF12
